Paper: PMC9905159
Source: Rummagene, which extracts columns of genes from supplementary tables. Genes are given as human symbols even where the study used another organism, and not in the table's order.

Column: 280_2022_4499_MOESM1_ESM.docx-3-Gene
Caption: Supplementary file1 (DOCX 67 KB)
Genes (13): ABCG2, ARHGEF10, CYP1B1, EPHA4, EPHA5, EPHA6, EPHA8, ERCC1, ERCC2, FGD4, GSTP1, SLCO1B3, TRPV1
